Paper: PMC4529340
Gene lists read by software from the paper's tables and supplementary files (Rummagene). Names were converted to human gene symbols, whatever the organism studied; row order is not kept.

Column: cam40004-1016-sd2.xlsx-Table_S1-Unnamed_1
Caption: (0.1%) microRNA of 848 showed a significant dependence to storage time (P < 0.001, **Table S1**)  Table S1. List of genes significantly associated with the storage time before freezing.Table S2. Overlap between genes associated with the storage time before freezing and genes included in the breast cancer signatures retrieved from GeneSigDB database.Table S3. Genes included in clusters of correlated genes identified in the Chinese dataset and validated in the Caucasian Italian dataset. The value 0 indicates that the gene was not included in the gene cluster in the validation phase.Table S4. Genes included in clusters of correlated genes identified in the Caucasian Italian dataset and validated in the Chinese dataset. The value 0 indicates that the gene was not included in the gene cluster in the validation phase.Table S5. Genes included in clusters of correlated genes identified in the public Caucasian dataset GSE22219 and validated in our Chinese and Caucasian Italian datasets. The value 0 indicates that the gene was not included in the gene cluster in the validation phase.Table S6. Enrichment of relevant breast cancer biological signatures in gene-clusters identified in Chinese, Caucasian Italian, and Caucasian English datasets.Table S7. List of genes defining ECM1 and ECM3 subtypes in Chinese and Caucasian Italian datasets.Table S8. Stability analysis of ECM3 clusters. Statistical methods used to compare Chinese and Caucasian ECM clusters are detailed in the supplementary material of Triulzi et al. 26.Table S9. Stability analysis of and ECM1 clusters. Statistical methods used to compare Chinese and Caucasian ECM clusters are detailed in the supplementary material of Triulzi et al. 26
Genes (39): TPK1 NAALADL1 CD1D BTBD8 PYGB MATK UGT2B4 CGNL1 H3C12 C1orf162 DAZAP1 H1-4 HMG20B LPXN SSUH2 TBC1D17 ARHGEF28 AP1S2 ST8SIA4 ATP2C2 RGS18 TMEM125 CLEC9A GK5 SPIRE2 ABI3 NLRC4 UGT2A3 H3C13 GTSF1L ITGAE H1-5 H2BC3 CBLN2 ARHGAP24 RAB8B LBH C1orf54 KLRG1

Column: cam40004-1016-sd2.xlsx-Table_S7-Unnamed_1
Genes (22): MATN2 SLIT3 ADAM12 ITGA4 COL6A2 MMP23B ADAM19 EMILIN1 CORIN SEMA4A KLK4 COL1A1 COL14A1 ADAM28 SERPINB8 GZMM MMP11 ADAM10 CTSC CTSS HTRA1 SLIT2

Column: cam40004-1016-sd2.xlsx-Table_S7-Unnamed_2
Genes (21): NID2 CTSH CTHRC1 ITGAL COL15A1 SEMA4D SERPINB9 ADAM7 MMP14 MMP12 COL6A3 CTSW ADAM12 ADAM19 ADAM28 FBLN1 SPARC ITGA11 COL1A2 LAMA1 HABP4

Column: cam40004-1016-sd2.xlsx-Table_S7-Unnamed_3
Genes (21): COL7A1 COL16A1 FBLN2 CTSK CTSZ COL3A1 SERPINE2 CTSV SPARCL1 ITGAM MMP7 MMP2 ADAMTSL2 ADAM7 LAMA2 ITGAV HAPLN3 ADAMDEC1 NRP1 ADAMTS14 SERPINB9

Column: cam40004-1016-sd2.xlsx-Table_S7-Unnamed_4
Genes (21): LAMA4 COL18A1 BGN CTSS ADAMTS2 ICAM2 FBLN5 MMP9 ITGAX COL8A1 ADAM8 SPOCK1 ITGB1 FCN1 CD209 PCDH18 SERPINF2 SIGLEC10 COL5A1 MMP23B DCN

Column: cam40004-1016-sd2.xlsx-Table_S7-Unnamed_5
Genes (21): CTSW PCDH7 ICAM3 NAALADL1 ADAMDEC1 COL8A2 CDH11 LAMB1 ADAMTS6 COL1A1 CD300A SIGLEC5 COL5A2 SPON1 MMP3 GZMA EFEMP2 ITGB2 SERPING1 FBN1 ITGB5

Column: cam40004-1016-sd2.xlsx-Table_S7-Unnamed_6
Genes (20): PCOLCE ELN SPOCK2 FN1 CHPF KLK4 GZMB SPON2 CD47 COL5A3 NID1 ADAMTSL2 ITGB7 LAMC1 ITGA4 COL1A2 CTSZ COMP SIGLEC10 CD300A

Column: cam40004-1016-sd2.xlsx-Table_S7-Unnamed_7
Genes (21): CD6 BGN THBS1 ITGAE TSPAN32 CORIN COL6A1 CNTN1 EMILIN1 MMP9 LAMA2 COL3A1 PECAM1 EMILIN2 PCDH7 THBS2 PLXDC2 SPOCK2 P3H1 HTRA1 GZMH

Column: cam40004-1016-sd2.xlsx-Table_S7-Unnamed_8
Genes (21): HTRA3 FBLN1 FCN1 CDH11 SERPINF1 CDH3 ITGAL COL6A2 COL4A5 CEACAM7 GZMK PCOLCE THBS2 COL10A1 ADAMTS7 SELL TSPAN33 STAG3 LAMA4 TIMP2 CTHRC1

Column: cam40004-1016-sd2.xlsx-Table_S7-Unnamed_9
Genes (21): CHST12 VCAM1 ITGAX STIM2 PLXNC1 TSPAN9 GZMM CTSK COL5A1 TIMP2 COL11A1 PAPLN CHPF MATN3 FBLN2 ITGA11 GZMA SERPING1 SELPLG COL6A3 LAMB1

Column: cam40004-1016-sd2.xlsx-Table_S7-Unnamed_10
Genes (20): ITGA5 TIMP3 LAMC1 MMP11 CHST7 FBN1 COL10A1 SERPINH1 HAPLN3 COL8A1 SEMA5A DCN COL5A2 GZMB COL4A3 COL12A1 ITGB2 PECAM1 TSPAN32 SEMA4A

Column: cam40004-1016-sd2.xlsx-Table_S7-Unnamed_11
Genes (20): MMP14 ITGAV P3H1 DPP4 GZMH COL4A3 ICAM3 TSPAN33 COL5A3 COL11A1 SELL SGCD SEMA4D SERPINH1 CTSC ITGB7 COL16A1 TSPAN9 COL8A2 FN1

Column: cam40004-1016-sd2.xlsx-Table_S7-Unnamed_12
Genes (19): GZMK SERPINA9 HSPG2 MATN3 COMP COL4A4 SELPLG COL6A1 ICAM4 MARCO MMP2 CTSH SGCD SLIT2 ITGB5 COL12A1 EFEMP2 COL18A1 VCAM1
